Paper: PMC6281220
Gene lists read by software from the paper's tables and supplementary files (Rummagene). Names were converted to human gene symbols, whatever the organism studied; row order is not kept.

Column: pone.0207701.s001.docx-1-S30
Caption: previously, they are described only briefly here. In the supporting information (File A in **S1 Appendix**)  Supporting information files.(DOCX)  Click here for additional data file
Genes (17): PSMD1, RPS13, RPS15, RPS16, RPS17, RPS18, RPS19, RPS20, RPS21, RPS23, RPS24, RPS25, RPS26, RPS27, RPS28, RPS29, RPS5
